Paper: PMC12534536
Source: Rummagene, which extracts columns of genes from supplementary tables. Genes are given as human symbols even where the study used another organism, and not in the table's order.

Column: 43856_2025_1150_MOESM3_ESM.xlsx-Sheet2-Co-mutated_Proteins; 43856_2025_1150_MOESM4_ESM.xlsx-Sheet1-Gene1; 43856_2025_1150_MOESM6_ESM.xlsx-Supplementary_4_GenePair_DrugTa-Gene1
Genes (89): ACVR1, AKT1, AKT2, APC, ARAF, ARID1A, ARID5B, ASXL1, ATM, AXIN1, AXIN2, AXL, B2M, BCOR, BCORL1, BLM, BRAF, BRCA2, CARD11, CASP8, CBFB, CCND1, CCNE1, CDH1, CDKN1B, CDKN2A, CHEK1, CIITA, CREBBP, CRTC1, CSF1R, CSF3R, CTCF, CTNNB1, EGFR, EP300, EPHA5, ERBB2, ERBB3, ERBB4, ERCC5, ESR1, ETV1, ETV6, FANCF, FBXW7, FGFR1, FGFR2, FGFR3, FGFR4, FLCN, FLT1, FLT3, GATA3, GLI1, GNAS, HLA-B, HRAS, IGF1R, IL7R, INPPL1, JAK1, KDR, KIT, KMT2B, KMT2C, KMT2D, KRAS, MAP2K4, MAP3K1, MAPK1, MED12, MET, MSH3, MSH6, MTOR, MYC, MYCN, NBN, NF1, NFE2L2, NOTCH1, NRAS, NTRK1, NUP93, PALB2, PIK3CA, RNF43, RPTOR

Column: 43856_2025_1150_MOESM3_ESM.xlsx-Sheet2-Unnamed_1; 43856_2025_1150_MOESM4_ESM.xlsx-Sheet1-Gene2; 43856_2025_1150_MOESM6_ESM.xlsx-Supplementary_4_GenePair_DrugTa-Gene2
Genes (56): BRAF, CARD11, CASP8, CDK4, CRTC1, CSF3R, EPHA3, ERBB3, FBXW7, FGFR2, FGFR3, FLCN, FLT1, FLT3, FLT4, HGF, IRS1, IRS2, JAK1, JAK2, KDR, KMT2B, KMT2D, KRAS, MAP2K1, MAP3K1, MEN1, MLH1, MTOR, NF1, NF2, NRAS, PDCD1, PDGFRA, PIK3CA, PIK3R1, PIK3R2, PLK2, PRKCI, PTCH1, PTEN, PTPN11, PTPRS, PTPRT, RET, RNF43, ROS1, RXRA, SOCS1, SOX17, SOX9, STAT5B, TGFBR2, TSC1, TSC2, ZNRF3
